Paper: PMC6511325
Gene lists read by software from the paper's tables and supplementary files (Rummagene). Names were converted to human gene symbols, whatever the organism studied; row order is not kept.

Column: v1.xml-Table_2-Unnamed_0
Genes (13): NR3C1, KCNJ6, CRHBP, MAOB, DRD4, CRHR1, DRD2, COMT, PER2, ANKK1, PER1, OPRM1, MAOA
